Paper: PMC5042406 (part 4 of 5)
Source: Rummagene, which extracts columns of genes from supplementary tables. Genes are given as human symbols even where the study used another organism, and not in the table's order.

Column: pone.0163318.s003.xlsx-Day_4_DEX_DEGs_Complete_List-DAY_4_Down-regulated_Gene_List_-_DEX
Genes (1072): ABCA10, ABCA9, ABHD17C, ACKR3, ACKR4, ACVR2A, ACVR2B, ADAM10, ADAM12, ADAM19, ADAMTS10, ADAMTS14, ADAMTS6, ADAMTSL1, ADCY4, ADCY7, ADGRD1, ADGRG1, ADGRG6, ADGRL4, ADM2, ADORA1, AGTPBP1, AGTRAP, AJUBA, AKR1B1, ALDH1L2, ALPK2, AMOT, AMZ1, ANKRD29, ANKRD37, ANO7, ANTXR1, ANXA3, ANXA8L1, APCDD1L, APLN, APOL1, APOL4, APOLD1, ARAP3, ARHGAP26, ARHGAP28, ARHGAP4, ARHGEF19, ARHGEF2, ARHGEF4, ARID3B, ARK2C, ARL4C, ARMC9, ARNT2, ARRDC3, ARRDC4, ARSI, ASAH2B, ASAP3, ASB1, ASNS, ASPHD2, ATF4, ATF5, ATL1, ATP13A2, ATP2A3, ATXN1, AXL, AZIN2, B4GALT1, B4GALT4, BACE2, BACH1, BACH2, BAG2, BAIAP2L1, BASP1, BBC3, BCAM, BCAT1, BCL2L11, BCL3, BDKRB1, BDKRB2, BDNF, BEND5, BEND6, BEX1, BEX4, BGN, BHLHE40, BICC1, BIN1, BMF, BMP2K, BMP6, BNC1, BNC2, BPIFB4, BRINP1, BRIX1, BRSK1, BTBD19, C10orf90, C12orf57, C14orf132, C17orf107, C1GALT1, C1QTNF6, C1RL, C1S, C3, C6orf132, CA13, CACNA1A, CACNA1C, CACNA1H, CACNB4, CADPS, CAMK4, CAMKK1, CAP2, CARHSP1, CASD1, CBARP, CBLN3, CCDC152, CCDC28B, CCDC30, CCDC40, CCDC71L, CCDC80, CCDC85C, CCIN, CCL11, CCL2, CCN2, CCN5, CCPG1, CD14, CD55, CD70, CDA, CDC14A, CDCA3, CDH11, CDH2, CDH24, CDK5RAP2, CDK7, CDKN2A, CEACAM19, CEL, CEMIP, CEP120, CEP55, CFAP119, CFAP263, CFB, CH25H, CHAC1, CHI3L1, CHRDL2, CHST1, CHST6, CHSY1, CIART, CIB2, CILP2, CIMAP1B, CLCF1, CLCN4, CLEC14A, CLEC2B, CLGN, CLIC3, CLIP1, CLSTN1, CLSTN3, CMKLR2, CMPK2, CNIH3, CNN1, CNNM1, CNNM4, CNTLN, COL14A1, COL15A1, COL16A1, COL1A1, COL1A2, COL2A1, COL3A1, COL4A4, COL5A1, COL5A2, COL6A3, COL7A1, COL8A2, COLEC12, CORO1A, CORO2B, COXFA4L2, CPA4, CPAMD8, CPEB1, CPXM1, CPZ, CRABP2, CRACD, CREB3L1, CSGALNACT2, CSMD2, CSRP1, CSRP2, CSTA, CTH, CTTNBP2, CTTNBP2NL, CTXN1, CXCL12, CXCL16, CYB5R4, CYGB, CYP11A1, CYP19A1, CYP27B1, CYP27C1, CYSRT1, DAB2, DAB2IP, DACT1, DAPK1, DBP, DCHS1, DCK, DDIT3, DDIT4, DEMA1, DENND5B, DEPP1, DHRS3, DHX32, DIO2, DIRAS3, DNAAF8, DNAJB9, DNAJC1, DNAJC12, DNM1, DOCK2, DOK5, DORIP1, DPP4, DPYSL3, DRAM1, DSCC1, DSE, DSG2, DTNB, DTWD1, DTX3, DUSP28, DYNC2I2, DYNC2LI1, DYRK2, DYSF, E2F7, EBF4, EEF1E1, EFCAB11, EFEMP1, EFHC1, EFNB2, EFNB3, EFS, EGFL6, EGR2, EID2B, EIF4EBP1, ELFN1, ELN, EMILIN1, ENO2, ENOX1, ENPP2, EPB41L4A, EPHA2, EPHB2, EPHB3, EPHX2, EPS8L2, EPSTI1, ERF, ERG, ERN1, ERO1B, ETV5, EVA1A, EVI2B, EXT1, EZH2, F2RL2, F8, FAIM2, FAM110B, FAM124A, FAM167A, FAM20A, FAM227A, FAM227B, FAM228B, FANK1, FAS, FBLL1, FBN1, FBXL22, FBXL7, FERMT3, FGD5, FGF18, FGF2, FGF21, FGF5, FGF7, FGF9, FHL2, FHL3, FHOD3, FIBIN, FIGNL1, FJX1, FLNC, FLRT1, FLRT2, FLRT3, FMNL1, FMOD, FNDC1, FOXD1, FOXP1, FRMPD4, FSIP1, FUCA1, FUT8, FZD1, FZD2, FZD7, GALNT12, GALNT16, GARS1, GAS1, GAS7, GATA6, GCC1, GDAP2, GDF10, GDF15, GDF6, GDNF, GDPD1, GEM, GFPT2, GJA1, GJC2, GK, GLDN, GLI1, GLIS2, GLT8D2, GNPTAB, GPC6, GPR135, GPR161, GPRASP1, GPRC5A, GPRC5C, GPX7, GPX8, GRIA3, GRID1, GSC, GTF2IRD2B, GTPBP2, GUCY1A2, GXYLT2, H1-0, HAS1, HAS2, HAUS7, HDDC2, HDGFL3, HECW2, HEG1, HERPUD1, HES1, HGF, HHAT, HIC1, HIF1A, HLX, HMCN1, HNRNPA1L2, HOXB3, HPD, HRCT1, HRH1, HS3ST3A1, HSPA13, HTR2B, HYI, IARS1, ICAM1, ID2, IER3, IER5L, IFI16, IFIT1, IFIT2, IFIT3, IFITM10, IFRD1, IFT22, IFT88, IGF1, IGF2, IGFBP3, IGFBP4, IGSF10, IL11, IL13RA2, IL18BP, IL18R1, IL1R1, IL1RAP, IL20RB, IL21R, IL33, IL4R, IL6, IL7, INHBA, INHBE, INSYN2A, INSYN2B, INTS6L, IQCK, IQCN, IRF1, IRF4, IRX3, ISLR, ISYNA1, ITGA11, ITGB2, ITGB3, ITPR3, ITPRIP, JAM2, JDP2, JMY, JUNB, KANK4, KAZALD1, KCNAB3, KCND2, KCND3, KCNE3, KCNE4, KCNG1, KCNH1, KCNJ15, KCNK1, KCNK15, KCNK2, KCNMA1, KCTD12, KCTD16, KCTD17, KHDC1, KIAA1549L, KIAA1755, KIF26B, KIF9, KIFC3, KIRREL3, KIZ, KLF10, KLF4, KLF7, KLHDC7B, KLHL13, KLHL5, KRT18, KRT7, KRT8, KRT81, KSR1, LANCL2, LARP6, LDB2, LDLRAD4, LGALS9, LGR4, LIF, LIMA1, LIMD2, LIMK1, LIN7B, LIPC, LIPG, LONRF1, LOXL2, LOXL4, LPCAT2, LRATD2, LRP1, LRRC15, LRRC27, LRRC32, LRRC37B, LRRC61, LRRC73, LRRC8D, LSAMP, LSP1, LTBP1, LTBP2, LURAP1L, LXN, LY96, LYPD6, LZTFL1, MACROH2A2, MAMDC2, MAMDC4, MAMLD1, MAP3K12, MAP3K4, MAPK13, MAPK8IP1, MARCHF3, MARCHF4, MARCKSL1, MARS1, MASP1, MB21D2, MCF2L, MCFD2, MCM7, MDFI, MDK, MEDAG, MEGF6, MESP2, METRNL, METTL22, MEX3A, MFAP2, MFAP4, MFSD6, MIA2, MICAL2, MINDY2, MINDY4, MKX, MLLT1, MLLT11, MLXIP, MMP16, MMP2, MN1, MNS1, MOCOS, MORN1, MORN4, MOSPD1, MOV10L1, MRC2, MSANTD3, MT1F, MT1G, MTCL1, MTHFD1L, MTHFD2, MTUS1, MUC1, MXI1, MXRA5, MYH10, MYO1B, MYOCD, MZT1, NAALADL1, NAB1, NAGS, NAT14, NBEA, NCAM2, NCOR2, NDST2, NEK7, NEMP2, NEURL2, NFATC1, NFATC4, NFKBIZ, NGF, NHSL1, NIBAN1, NINJ1, NINL, NKX3-1, NLGN2, NMI, NNMT, NOD1, NOL4L, NOX4, NPHP1, NPIPB2, NPTX2, NR1D1, NR1D2, NR4A3, NREP, NRG1, NTM, NTN4, NTNG1, NTNG2, NTRK3, NUCB2, NXN, NXPH4, NYNRIN, OBSCN, OLFML1, OLFML2B, OLR1, OMG, ORC2, OSBPL3, OSBPL8, OSMR, OSR1, P2RX1, P3H1, P3H2, P3H3, P4HA1, P4HA2, P4HA3, PAMR1, PANX2, PAPPA, PAPPA2, PAQR8, PARP16, PARPBP, PAWR, PCDH1, PCDH10, PCDHAC2, PCDHGB6, PCDHGB7, PCGF2, PCK2, PCNX2, PCSK1, PCSK5, PDCD1LG2, PDE1A, PDE1C, PDE4D, PDE7A, PDE7B, PDGFA, PDGFRL, PDLIM4, PDLIM7, PDPN, PDZD4, PEAR1, PFKFB4, PFKP, PGAP1, PGM2L1, PHGDH, PHYHIP, PI16, PID1, PIEZO2, PIM1, PIP5KL1, PITX2, PKIB, PLA2G5, PLAAT1, PLAAT4, PLAT, PLAU, PLAUR, PLEKHG1, PLEKHG5, PLK2, PLOD2, PLPP2, PLPP3, PLS3, PNMA2, PODNL1, POGLUT2, POLD3, POSTN, PPFIA4, PPL, PPM1D, PPP1R13L, PPP1R15A, PPP1R3C, PRDM5, PRICKLE1, PRKCH, PRKG2, PROSER3, PRR15, PRR16, PRR19, PRR29, PRRX2, PRSS27, PSAT1, PSD3, PSG4, PSG5, PSIP1, PSMB9, PSPH, PSPN, PTER, PTGES, PTGFRN, PTGIS, PTGS1, PTGS2, PTK7, PTP4A1, PTPN13, PTPN2, PTPRE, PTPRF, PTPRH, PTPRJ, PTPRN, PVR, PXK, PYCR1, QNG1, QSOX1, RAB23, RAB27A, RAB32, RAB34, RAB36, RAC2, RAD1, RAET1G, RAI14, RARRES1, RARRES2, RASGRP1, RASSF2, RASSF5, RBBP8, RBKS, RBM43, RBM47, RBM7, RDH10, REL, REXO2, RFLNB, RGMA, RGPD8, RGS16, RHBDF2, RHOJ, RHPN2, RIMS3, RIN3, RMI1, RNASEH2B, RNF122, RNF207, RNF24, ROBO1, ROBO3, ROGDI, ROR2, RPGR, RPS6KA1, RPS6KA2, RRBP1, RSL24D1, RTKN2, RTN4RL2, RTP4, RUNX1, RUNX1T1, RUNX2, RUSC2, RWDD2A, S100P, S100PBP, S1PR1, S1PR2, S1PR5, SALL2, SALL4, SAMD11, SARM1, SAXO6, SCG2, SCN1B, SCN4A, SCRG1, SDSL, SEC61A2, SEC63, SECTM1, SEL1L3, SEMA5A, SEPTIN6, SERAC1, SERP2, SERPINE1, SERPINE2, SESN2, SETBP1, SFRP1, SFRP2, SFRP4, SFT2D2, SGK1, SGPL1, SH2B2, SH2D4A, SHISAL1, SHMT2, SIAH2, SINHCAF, SIPA1L2, SIRPA, SIRPB1, SKA1, SKIL, SLC12A8, SLC16A3, SLC16A5, SLC1A4, SLC1A5, SLC22A15, SLC22A4, SLC22A5, SLC25A14, SLC2A3, SLC38A1, SLC38A5, SLC39A14, SLC3A2, SLC43A3, SLC6A16, SLC6A9, SLC7A1, SLC7A11, SLC7A5, SLC9A1, SLC9A7, SLFN5, SLIT3, SMAD3, SMO, SMOX, SMPDL3A, SMURF2, SNAI1, SNAPC1, SNUPN, SNX18, SNX9, SOCS2, SOCS3, SOCS5, SOCS6, SORCS2, SOX9, SPAG4, SPATA25, SPDL1, SPEG, SPINT1, SPOCK1, SPON1, SPRN, SRA1, SRGAP2B, SSC5D, SST, SSX2IP, ST3GAL5, ST6GALNAC3, ST6GALNAC5, STAB1, STAC, STAMBPL1, STARD10, STAT1, STC2, STK17A, STK32B, STMN2, STX3, SULF1, SULF2, SV2A, SYBU, SYNE1, SYNJ2, SYT11, SYT15B, SYTL2, TADA2A, TAFA2, TAMALIN, TASP1, TBC1D8, TBL1X, TBX19, TCAF2, TCEA1, TCEAL7, TCIM, TCP11L2, TEAD4, TEK, TENM2, TENM3, TET3, TFAP2A, TFPI2, TGFB1, TGFB2, TGFBI, TGFBR1, TGIF1, THBD, THBS1, THBS2, THBS3, TLCD3A, TLL1, TM6SF2, TMEM132A, TMEM154, TMEM182, TMEM240, TMEM25, TMEM268, TMEM65, TMEM67, TMEM9, TMEM92, TNFAIP2, TNFAIP6, TNFRSF10D, TNFRSF12A, TNFSF9, TNXB, TPBG, TPD52L1, TPM1, TPST1, TRABD2B, TRH, TRIB3, TRIM46, TRO, TRPS1, TSEN15, TSHZ2, TSHZ3, TSPAN11, TSPAN2, TSPAN5, TSPYL2, TSPYL4, TSSK6, TUBB3, TUBE1, TUFT1, TVP23C, TXNDC12, TYMP, UBXN8, UCHL1, UGCG, ULBP1, ULBP2, ULK4, UNC5B, USP1, USP2, VASH2, VASN, VCAN, VDR, VEGFA, VEPH1, VMO1, VSTM2L, VTN, WARS1, WASHC3, WDPCP, WDR53, WDR86, WDSUB1, WNT2, WNT3, WNT4, WNT5A, WNT9A, WWC2, XAF1, XBP1, XPOT, YAE1, ZC2HC1A, ZCCHC8, ZDHHC14, ZFP1, ZFP14, ZFP36L1, ZFPM1, ZFPM2, ZFYVE9, ZHX2, ZMAT4, ZMYND12, ZNF101, ZNF184, ZNF280C, ZNF281, ZNF426, ZNF436, ZNF454, ZNF469, ZNF496, ZNF521, ZNF563, ZNF615, ZNF667, ZNF674, ZNF829, ZNF836, ZNF846, ZNF853, ZNF93, ZSCAN16, ZSCAN26, ZSWIM4

Column: pone.0163318.s003.xlsx-Day_4_DEX_DEGs_Complete_List-Unnamed_7
Genes (1073): ABCA10, ABCA9, ABHD17C, ACKR3, ACKR4, ACVR2A, ACVR2B, ADAM10, ADAM12, ADAM19, ADAMTS10, ADAMTS14, ADAMTS6, ADAMTSL1, ADCY4, ADCY7, ADGRD1, ADGRG1, ADGRG6, ADGRL4, ADM2, ADORA1, AGTPBP1, AGTRAP, AJUBA, AKR1B1, ALDH1L2, ALPK2, AMOT, AMZ1, ANKRD29, ANKRD37, ANO7, ANTXR1, ANXA3, ANXA8L1, APCDD1L, APLN, APOL1, APOL4, APOLD1, ARAP3, ARHGAP26, ARHGAP28, ARHGAP4, ARHGEF19, ARHGEF2, ARHGEF4, ARID3B, ARK2C, ARL4C, ARMC9, ARNT2, ARRDC3, ARRDC4, ARSI, ASAH2B, ASAP3, ASB1, ASNS, ASPHD2, ATF4, ATF5, ATL1, ATP13A2, ATP2A3, ATXN1, AXL, AZIN2, B4GALT1, B4GALT4, BACE2, BACH1, BACH2, BAG2, BAIAP2L1, BASP1, BBC3, BCAM, BCAT1, BCL2L11, BCL3, BDKRB1, BDKRB2, BDNF, BEND5, BEND6, BEX1, BEX4, BGN, BHLHE40, BICC1, BIN1, BMF, BMP2K, BMP6, BNC1, BNC2, BPIFB4, BRINP1, BRIX1, BRSK1, BTBD19, C10orf90, C12orf57, C14orf132, C17orf107, C1GALT1, C1QTNF6, C1RL, C1S, C3, C6orf132, CA13, CACNA1A, CACNA1C, CACNA1H, CACNB4, CADPS, CAMK4, CAMKK1, CAP2, CARHSP1, CASD1, CBARP, CBLN3, CCDC152, CCDC28B, CCDC30, CCDC40, CCDC71L, CCDC80, CCDC85C, CCIN, CCL11, CCL2, CCN2, CCN5, CCPG1, CD14, CD55, CD70, CDA, CDC14A, CDCA3, CDH11, CDH2, CDH24, CDK5RAP2, CDK7, CDKN2A, CEACAM19, CEL, CEMIP, CEP120, CEP55, CFAP119, CFAP263, CFB, CH25H, CHAC1, CHI3L1, CHRDL2, CHST1, CHST6, CHSY1, CIART, CIB2, CILP2, CIMAP1B, CLCF1, CLCN4, CLEC14A, CLEC2B, CLGN, CLIC3, CLIP1, CLSTN1, CLSTN3, CMKLR2, CMPK2, CNIH3, CNN1, CNNM1, CNNM4, CNTLN, COL14A1, COL15A1, COL16A1, COL1A1, COL1A2, COL2A1, COL3A1, COL4A4, COL5A1, COL5A2, COL6A3, COL7A1, COL8A2, COLEC12, CORO1A, CORO2B, COXFA4L2, CPA4, CPAMD8, CPEB1, CPXM1, CPZ, CRABP2, CRACD, CREB3L1, CSGALNACT2, CSMD2, CSRP1, CSRP2, CSTA, CTH, CTTNBP2, CTTNBP2NL, CTXN1, CXCL12, CXCL16, CYB5R4, CYGB, CYP11A1, CYP19A1, CYP27B1, CYP27C1, CYSRT1, DAB2, DAB2IP, DACT1, DAPK1, DBP, DCHS1, DCK, DDIT3, DDIT4, DEMA1, DENND5B, DEPP1, DHRS3, DHX32, DIO2, DIRAS3, DNAAF8, DNAJB9, DNAJC1, DNAJC12, DNM1, DOCK2, DOK5, DORIP1, DPP4, DPYSL3, DRAM1, DSCC1, DSE, DSG2, DTNB, DTWD1, DTX3, DUSP28, DYNC2I2, DYNC2LI1, DYRK2, DYSF, E2F7, EBF4, EEF1E1, EFCAB11, EFEMP1, EFHC1, EFNB2, EFNB3, EFS, EGFL6, EGR2, EID2B, EIF4EBP1, ELFN1, ELN, EMILIN1, ENO2, ENOX1, ENPP2, EPB41L4A, EPHA2, EPHB2, EPHB3, EPHX2, EPS8L2, EPSTI1, ERF, ERG, ERICH2, ERN1, ERO1B, ETV5, EVA1A, EVI2B, EXT1, EZH2, F2RL2, F8, FAIM2, FAM110B, FAM124A, FAM167A, FAM20A, FAM227A, FAM227B, FAM228B, FANK1, FAS, FBLL1, FBN1, FBXL22, FBXL7, FERMT3, FGD5, FGF18, FGF2, FGF21, FGF5, FGF7, FGF9, FHL2, FHL3, FHOD3, FIBIN, FIGNL1, FJX1, FLNC, FLRT1, FLRT2, FLRT3, FMNL1, FMOD, FNDC1, FOXD1, FOXP1, FRMPD4, FSIP1, FUCA1, FUT8, FZD1, FZD2, FZD7, GALNT12, GALNT16, GAS1, GAS7, GATA6, GCC1, GDAP2, GDF10, GDF15, GDF6, GDNF, GDPD1, GEM, GFPT2, GJA1, GJC2, GK, GLDN, GLI1, GLIS2, GLT8D2, GNPTAB, GPC6, GPR135, GPR161, GPRASP1, GPRC5A, GPRC5C, GPX7, GPX8, GRIA3, GRID1, GSC, GTF2IRD2B, GTPBP2, GUCY1A2, GXYLT2, H1-0, HAS1, HAS2, HAUS7, HDDC2, HDGFL3, HECW2, HEG1, HERPUD1, HES1, HGF, HHAT, HIC1, HIF1A, HLX, HMCN1, HNRNPA1L2, HOXB3, HPD, HRCT1, HRH1, HS3ST3A1, HSPA13, HTR2B, HYI, IARS1, ICAM1, ID2, IER3, IER5L, IFI16, IFIT1, IFIT2, IFIT3, IFITM10, IFRD1, IFT22, IFT88, IGF1, IGF2, IGFBP3, IGFBP4, IGSF10, IL11, IL13RA2, IL18BP, IL18R1, IL1R1, IL1RAP, IL20RB, IL21R, IL33, IL4R, IL6, IL7, INHBA, INHBE, INSYN2A, INSYN2B, INTS6L, IQCJ-SCHIP1, IQCK, IQCN, IRF1, IRF4, IRX3, ISLR, ISYNA1, ITGA11, ITGB2, ITGB3, ITPR3, ITPRIP, JAM2, JDP2, JMY, JUNB, KANK4, KAZALD1, KCNAB3, KCND2, KCND3, KCNE3, KCNE4, KCNG1, KCNH1, KCNJ15, KCNK1, KCNK15, KCNK2, KCNMA1, KCTD12, KCTD16, KCTD17, KHDC1, KIAA1549L, KIAA1755, KIF26B, KIF9, KIFC3, KIRREL3, KIZ, KLF10, KLF4, KLF7, KLHDC7B, KLHL13, KLHL5, KRT18, KRT7, KRT8, KRT81, KSR1, LANCL2, LARP6, LDB2, LDLRAD4, LGALS9, LGR4, LIF, LIMA1, LIMD2, LIMK1, LIN7B, LIPC, LIPG, LONRF1, LOXL2, LOXL4, LPCAT2, LRATD2, LRP1, LRRC15, LRRC27, LRRC32, LRRC37B, LRRC61, LRRC73, LRRC8D, LSAMP, LSP1, LTBP1, LTBP2, LURAP1L, LXN, LY96, LYPD6, LZTFL1, MACROH2A2, MAMDC2, MAMDC4, MAMLD1, MAP3K12, MAP3K4, MAPK13, MAPK8IP1, MARCHF3, MARCHF4, MARCKSL1, MASP1, MB21D2, MCF2L, MCFD2, MCM7, MDFI, MDK, MEDAG, MEGF6, MESP2, METRNL, METTL22, MEX3A, MFAP2, MFAP4, MFSD6, MIA2, MICAL2, MINDY2, MINDY4, MKX, MLLT1, MLLT11, MLXIP, MMP16, MMP2, MN1, MNS1, MOCOS, MORN1, MORN4, MOSPD1, MOV10L1, MRC2, MSANTD3, MT1F, MT1G, MTCL1, MTHFD1L, MTHFD2, MTUS1, MUC1, MXI1, MXRA5, MYH10, MYO1B, MYOCD, MZT1, NAALADL1, NAB1, NAGS, NAT14, NBEA, NCAM2, NCOR2, NDST2, NEK7, NEMP2, NEURL2, NFATC1, NFATC4, NFKBIZ, NGF, NHSL1, NIBAN1, NINJ1, NINL, NKX3-1, NLGN2, NMI, NNMT, NOD1, NOL4L, NOX4, NOX5, NPHP1, NPTX2, NR1D1, NR1D2, NR4A3, NREP, NRG1, NTM, NTN4, NTNG1, NTNG2, NTRK3, NUCB2, NXN, NXPH4, NYNRIN, OBSCN, OLFML1, OLFML2B, OLR1, OMG, ORC2, OSBPL3, OSBPL8, OSMR, OSR1, P2RX1, P3H1, P3H2, P3H3, P4HA1, P4HA2, P4HA3, PAMR1, PANX2, PAPPA, PAPPA2, PAQR8, PARP16, PARPBP, PAWR, PCDH1, PCDH10, PCDHAC2, PCDHGB6, PCDHGB7, PCGF2, PCK2, PCNX2, PCSK1, PCSK5, PDCD1LG2, PDE10A, PDE1A, PDE1C, PDE4D, PDE7A, PDE7B, PDGFA, PDGFRL, PDLIM4, PDLIM7, PDPN, PDZD4, PEAR1, PFKFB4, PFKP, PGAP1, PGM2L1, PHGDH, PHYHIP, PI16, PID1, PIEZO2, PIM1, PIP5KL1, PITX2, PKIB, PLA2G5, PLAAT1, PLAAT4, PLAT, PLAU, PLAUR, PLEKHG1, PLEKHG5, PLK2, PLOD2, PLPP2, PLPP3, PLS3, PNMA2, PODNL1, POGLUT2, POLD3, POSTN, PPFIA4, PPL, PPM1D, PPP1R13L, PPP1R15A, PPP1R3C, PRDM5, PRICKLE1, PRKCH, PRKG2, PROSER3, PRR15, PRR16, PRR19, PRR29, PRRX2, PRSS27, PSAT1, PSD3, PSG4, PSG5, PSIP1, PSMB9, PSPH, PSPN, PTER, PTGES, PTGFRN, PTGIS, PTGS1, PTGS2, PTK7, PTP4A1, PTPN13, PTPN2, PTPRE, PTPRF, PTPRH, PTPRJ, PTPRN, PVR, PXK, PYCR1, QNG1, QSOX1, RAB23, RAB27A, RAB32, RAB34, RAB36, RAC2, RAD1, RAET1G, RAI14, RARRES1, RARRES2, RASGRP1, RASSF2, RASSF5, RBBP8, RBKS, RBM43, RBM47, RBM7, RDH10, REL, REXO2, RFLNB, RGMA, RGPD8, RGS16, RHBDF2, RHOJ, RHPN2, RIMS3, RIN3, RMI1, RNASEH2B, RNF122, RNF207, RNF24, ROBO1, ROBO3, ROGDI, ROR2, RPGR, RPS6KA1, RPS6KA2, RRBP1, RSL24D1, RTKN2, RTN4RL2, RTP4, RUNX1, RUNX1T1, RUNX2, RUSC2, RWDD2A, S100P, S100PBP, S1PR1, S1PR2, S1PR5, SALL2, SALL4, SAMD11, SARM1, SAXO6, SCG2, SCN1B, SCN4A, SCRG1, SDSL, SEC61A2, SEC63, SECTM1, SEL1L3, SEMA5A, SEPTIN6, SERAC1, SERP2, SERPINE1, SERPINE2, SESN2, SETBP1, SFRP1, SFRP2, SFRP4, SFT2D2, SGK1, SGPL1, SH2B2, SH2D4A, SHISAL1, SHMT2, SIAH2, SINHCAF, SIPA1L2, SIRPA, SIRPB1, SKA1, SKIL, SLC12A8, SLC16A3, SLC16A5, SLC1A4, SLC1A5, SLC22A15, SLC22A4, SLC22A5, SLC25A14, SLC2A3, SLC38A1, SLC38A5, SLC39A14, SLC3A2, SLC43A3, SLC6A16, SLC6A9, SLC7A1, SLC7A11, SLC7A5, SLC9A1, SLC9A7, SLFN5, SLIT3, SMAD3, SMO, SMOX, SMPDL3A, SMURF2, SNAI1, SNAPC1, SNUPN, SNX18, SNX9, SOCS2, SOCS3, SOCS5, SOCS6, SORCS2, SOX9, SPAG4, SPATA25, SPDL1, SPEG, SPINT1, SPOCK1, SPON1, SPRN, SRA1, SRGAP2B, SSC5D, SST, SSX2IP, ST3GAL5, ST6GALNAC3, ST6GALNAC5, STAB1, STAC, STAMBPL1, STARD10, STAT1, STC2, STK17A, STK32B, STMN2, STX3, SULF1, SULF2, SV2A, SYBU, SYNE1, SYNJ2, SYT11, SYT15, SYTL2, TADA2A, TAFA2, TAMALIN, TASP1, TBC1D8, TBL1X, TBX19, TCAF2, TCEA1, TCEAL7, TCIM, TCP11L2, TEAD4, TEK, TENM2, TENM3, TET3, TFAP2A, TFPI2, TGFB1, TGFB2, TGFBI, TGFBR1, TGIF1, THBD, THBS1, THBS2, THBS3, TLCD3A, TLL1, TM6SF2, TMEM132A, TMEM154, TMEM182, TMEM240, TMEM25, TMEM268, TMEM65, TMEM67, TMEM9, TMEM92, TNFAIP2, TNFAIP6, TNFRSF10D, TNFRSF12A, TNFSF9, TNXB, TPBG, TPD52L1, TPM1, TPST1, TRABD2B, TRH, TRIB3, TRIM46, TRO, TRPS1, TSEN15, TSHZ2, TSHZ3, TSPAN11, TSPAN2, TSPAN5, TSPYL2, TSPYL4, TSSK6, TUBB3, TUBE1, TUFT1, TVP23C, TXNDC12, TYMP, UBXN8, UCHL1, UGCG, ULBP1, ULBP2, ULK4, UNC5B, USP1, USP2, VASH2, VASN, VCAN, VDR, VEGFA, VEPH1, VMO1, VSTM2L, VTN, WARS1, WASHC3, WDPCP, WDR53, WDR86, WDSUB1, WNT2, WNT3, WNT4, WNT5A, WNT9A, WWC2, XAF1, XBP1, XPOT, YAE1, ZC2HC1A, ZCCHC8, ZDHHC14, ZFP1, ZFP14, ZFP36L1, ZFPM1, ZFPM2, ZFYVE9, ZHX2, ZMAT4, ZMYND12, ZNF101, ZNF184, ZNF280C, ZNF281, ZNF426, ZNF436, ZNF454, ZNF469, ZNF496, ZNF521, ZNF563, ZNF615, ZNF667, ZNF674, ZNF829, ZNF836, ZNF846, ZNF853, ZNF93, ZSCAN16, ZSCAN26, ZSWIM4

Column: pone.0163318.s001.xlsx-Day_2_BPA_DEGs_Complete_List-Differentially_expressed_genes_on_day_2_following_treatment_with_BPA_False_Discovery_Rate_FDR_0_05_-1_5_Fold-Change_1_5
Caption: **S1**  Differentially expressed genes on day 2 and day 4 following treatment with BPA.Data is sorted based on Fold Change (FC). False Discovery Rate (FDR)<0.05, -1.5 < Fold-Change >1.5.(XLSX)  Click here for additional data file
Genes (411): AARD, ABLIM1, ABR, ACTA2, ACVR2A, ADAMTS15, ADAMTS4, ADCY1, ADCY2, AFAP1L1, AGAP9, AGT, AGTR1, AHNAK2, AKAP19, AMDHD2, AMIGO2, AMZ1, ANGPT1, ANGPTL4, ANKRD9, AOC3, APAF1, APLN, APOE, AQP1, ARHGAP6, ARHGEF3, ARL4C, ARL6, ARRB1, ATP1B1, AURKC, BBC3, BBS9, BCL2, BEX1, BMP6, BRIX1, BTG2, C18orf32, C18orf54, C1orf53, C2, C21orf58, CA12, CACNA1G, CAMK1D, CAPG, CARD10, CAVIN2, CBX2, CCDC180, CCDC78, CCL11, CCL2, CCN2, CCN5, CD200, CD276, CD36, CD9, CDC50B, CDCA7L, CELF2, CEND1, CES1, CFAP20DC, CFAP69, CHI3L1, CHI3L2, CHKA, CHN1, CHRDL2, CHST6, CKMT2, CLIC2, CLIC3, CNIH3, CNN1, COL14A1, COL6A3, COL8A1, CPEB1, CPXM1, CSGALNACT1, CSPG4, CSTA, CTSK, CTSL, CXCL1, CXCL6, CYGB, CYP19A1, CYP27A1, CYTL1, DAB2IP, DCHS2, DCLK1, DCLK2, DHRS12, DIRAS3, DISP2, DNM1, DNMT3B, DPP4, DPT, DRC11, DRP2, DTX1, DUSP1, DUSP6, EBF4, EDA, EEPD1, EFHD1, EFNA5, ENTREP2, EPB41, EPHB3, EPOR, EPSTI1, ESPL1, ETV2, EVI2B, FABP3, FAM151B, FAM167A, FAM180A, FDX2, FER1L6, FGD4, FGF9, FGGY, FGL2, FHL1, FMO1, FOXQ1, FRMPD4, G0S2, GABRA5, GADD45B, GALNT12, GALNT16, GDF15, GEM, GK5, GLDN, GLI1, GLMP, GLRB, GLYCTK, GPHRA, GPNMB, GPR158, GPRC5B, GPRC5C, GREB1, GREB1L, GRHL1, GRIK2, GUCY1B1, H4C12, HAS2, HAVCR2, HJURP, HOXA1, HOXB5, HOXC8, HRCT1, HROB, HSD11B1, HSD17B14, HSD3B7, HSPB8, HTR2B, HTRA3, ICAM2, IFIH1, IGF1, IGF2, IGFBP2, IGSF3, IL17RD, IL18R1, IL1RN, IL32, IL4I1, INAFM2, INMT, IRAK2, IRF4, ISG20, ITGA8, ITGB3, ITPKB, JADE1, JUP, KCNJ15, KCNJ8, KHDRBS3, KHK, KIAA0513, KIAA1586, KIAA1671, KIAA1755, KIF26B, KLF2, KLF5, KRT18, KRT7, KRT81, LAMA1, LAMA3, LBP, LEP, LHFPL2, LIMCH1, LIPM, LPIN1, LRRC32, LRRC51, LRRN2, LRRN4CL, LTB4R2, LXN, LY96, LYL1, MAFB, MAMDC2, MAN1C1, MAP10, MAP2, MARCHF4, MBP, MCF2L, MFAP3L, MGAT5B, MINDY2, MKX, MLPH, MMD, MMP14, MMP2, MORN2, MRAP, MTMR11, MTSS1, MUSK, MYCBP, MYO1F, MYOCD, NDNF, NDRG2, NES, NEXN, NHSL2, NHSL3, NIBAN1, NMB, NOG, NPR1, NPY1R, NR4A1, NRCAM, NUDT14, NUTM2A, NYAP1, OLAH, OMG, P4HA3, PDPN, PGBD5, PGPEP1, PHYHD1, PIANP, PILRA, PILRB, PIP4P2, PKD1L2, PLAAT4, PLAU, PLCL1, PLK2, PLPP2, PLXNA4, PLXNC1, PNMA6A, PPM1L, PPP1R36, PRKCH, PRKG2, PRR15, PRR29, PRSS53, PRUNE2, PTGER3, PTGES, PTGS1, PTN, RAB33A, RAB3IL1, RAD51B, RAMP2, RCAN2, RENBP, REPS2, RFTN2, RGCC, RGS2, RHOBTB2, RHOU, RIMS1, RND3, RNF150, RNF217, ROM1, RRAGD, RSPO3, RTN1, RTN4RL2, SBSN, SCD, SCRG1, SDC1, SEPTIN11, SERINC5, SERP2, SERPINE1, SERPINE2, SETDB2, SGCD, SGK1, SH2B2, SH2D3C, SH3PXD2B, SHROOM3, SLC16A13, SLC19A3, SLC25A35, SLC43A1, SLC43A3, SLC4A8, SLC6A15, SLC7A11, SLC7A8, SLC8A1, SLC9B1, SMIM29, SPDL1, SPOCD1, SPON2, SPRY1, SPTLC3, STAG3, STARD10, STARD8, STON2, STX3, SVIL, SYNM, SYNPO2, SYT15, SYT7, TBC1D2, TCEA3, TEKT3, TENM2, TENM4, TGDS, TIGD7, TINAGL1, TIPARP, TIPE3, TLL1, TM4SF1, TMEM132B, TMEM140, TMEM37, TMEM38B, TNC, TNFAIP6, TNFRSF11B, TNFRSF14, TNFRSF19, TNIK, TPD52L1, TRERF1, TRIL, TRIM67, TSPAN2, TUBD1, UAP1L1, UBASH3B, UBE3D, UCP2, VASH2, VAT1, VWF, WDR86, WNT5A, ZBTB12, ZFP69B, ZNF124, ZNF17, ZNF266, ZNF460, ZNF658, ZNF682, ZNF789, ZSWIM4

Column: pone.0163318.s001.xlsx-Day_2_BPA_DEGs_Complete_List-Unnamed_1
Genes (410): AARD, ABLIM1, ABR, ACTA2, ACVR2A, ADAMTS15, ADAMTS4, ADCY1, ADCY2, AFAP1L1, AGT, AGTR1, AHNAK2, AKAP19, AMDHD2, AMIGO2, AMZ1, ANGPT1, ANGPTL4, ANKRD9, AOC3, APAF1, APLN, APOE, AQP1, ARHGAP6, ARHGEF3, ARL4C, ARL6, ARRB1, ATP1B1, AURKC, BBC3, BBS9, BCL2, BEX1, BMP6, BRIX1, BTG2, C18orf32, C18orf54, C1orf53, C2, C21orf58, CA12, CACNA1G, CAMK1D, CAPG, CARD10, CAVIN2, CBX2, CCDC180, CCDC78, CCL11, CCL2, CCN2, CCN5, CD200, CD276, CD36, CD9, CDC50B, CDCA7L, CELF2, CEND1, CES1, CFAP20DC, CFAP69, CHI3L1, CHI3L2, CHKA, CHN1, CHRDL2, CHST6, CKMT2, CLIC2, CLIC3, CNIH3, CNN1, COL14A1, COL6A3, COL8A1, CPEB1, CPXM1, CSGALNACT1, CSPG4, CSTA, CTSK, CTSL, CXCL1, CXCL6, CYGB, CYP19A1, CYP27A1, CYTL1, DAB2IP, DCHS2, DCLK1, DCLK2, DHRS12, DIRAS3, DISP2, DNM1, DNMT3B, DPP4, DPT, DRC11, DRP2, DTX1, DUSP1, DUSP6, EBF4, EDA, EEPD1, EFHD1, EFNA5, ENTREP2, EPB41, EPHB3, EPOR, EPSTI1, ESPL1, ETV2, EVI2B, FABP3, FAM151B, FAM167A, FAM180A, FDX2, FER1L6, FGD4, FGF9, FGGY, FGL2, FHL1, FMO1, FOXQ1, FRMPD4, G0S2, GABRA5, GADD45B, GALNT12, GALNT16, GDF15, GEM, GK5, GLDN, GLI1, GLMP, GLRB, GLYCTK, GPHRA, GPNMB, GPR158, GPRC5B, GPRC5C, GREB1, GREB1L, GRHL1, GRIK2, GUCY1B1, H4C12, HAS2, HAVCR2, HJURP, HOXA1, HOXB5, HOXC8, HRCT1, HROB, HSD11B1, HSD17B14, HSD3B7, HSPB8, HTR2B, HTRA3, ICAM2, IFIH1, IGF1, IGF2, IGFBP2, IGSF3, IL17RD, IL18R1, IL1RN, IL32, IL4I1, INAFM2, INMT, IRAK2, IRF4, ISG20, ITGA8, ITGB3, ITPKB, JADE1, JUP, KCNJ15, KCNJ8, KHDRBS3, KHK, KIAA0513, KIAA1586, KIAA1671, KIAA1755, KIF26B, KLF2, KLF5, KRT18, KRT7, KRT81, LAMA1, LAMA3, LBP, LEP, LHFPL2, LIMCH1, LIPM, LPIN1, LRRC32, LRRN2, LRRN4CL, LRTOMT, LTB4R2, LXN, LY96, LYL1, MAFB, MAMDC2, MAN1C1, MAP10, MAP2, MARCHF4, MBP, MCF2L, MFAP3L, MGAT5B, MINDY2, MKX, MLPH, MMD, MMP14, MMP2, MORN2, MRAP, MTMR11, MTSS1, MUSK, MYCBP, MYO1F, MYOCD, NDNF, NDRG2, NES, NEXN, NHSL2, NHSL3, NIBAN1, NMB, NOG, NPR1, NPY1R, NR4A1, NRCAM, NUDT14, NUTM2A, NYAP1, OLAH, OMG, P4HA3, PDPN, PGBD5, PGPEP1, PHYHD1, PIANP, PILRA, PILRB, PIP4P2, PKD1L2, PLAAT4, PLAU, PLCL1, PLK2, PLPP2, PLXNA4, PLXNC1, PNMA6A, PPM1L, PPP1R36, PRKCH, PRKG2, PRR15, PRR29, PRSS53, PRUNE2, PTGER3, PTGES, PTGS1, PTN, RAB33A, RAB3IL1, RAD51B, RAMP2, RCAN2, RENBP, REPS2, RFTN2, RGCC, RGS2, RHOBTB2, RHOU, RIMS1, RND3, RNF150, RNF217, ROM1, RRAGD, RSPO3, RTN1, RTN4RL2, SBSN, SCD, SCRG1, SDC1, SEPTIN11, SERINC5, SERP2, SERPINE1, SERPINE2, SETDB2, SGCD, SGK1, SH2B2, SH2D3C, SH3PXD2B, SHROOM3, SLC16A13, SLC19A3, SLC25A35, SLC43A1, SLC43A3, SLC4A8, SLC6A15, SLC7A11, SLC7A8, SLC8A1, SLC9B1, SMIM29, SPDL1, SPOCD1, SPON2, SPRY1, SPTLC3, STAG3, STARD10, STARD8, STON2, STX3, SVIL, SYNM, SYNPO2, SYT15, SYT7, TBC1D2, TCEA3, TEKT3, TENM2, TENM4, TGDS, TIGD7, TINAGL1, TIPARP, TIPE3, TLL1, TM4SF1, TMEM132B, TMEM140, TMEM37, TMEM38B, TNC, TNFAIP6, TNFRSF11B, TNFRSF14, TNFRSF19, TNIK, TPD52L1, TRERF1, TRIL, TRIM67, TSPAN2, TUBD1, UAP1L1, UBASH3B, UBE3D, UCP2, VASH2, VAT1, VWF, WDR86, WNT5A, ZBTB12, ZFP69B, ZNF124, ZNF17, ZNF266, ZNF460, ZNF658, ZNF682, ZNF789, ZSWIM4

Column: pone.0163318.s001.xlsx-Day_2_BPA_DEGs_Complete_List-Unnamed_6
Genes (155): AARD, ACTA2, ACVR2A, AGAP9, AMIGO2, AMZ1, ANGPT1, ANGPTL4, AOC3, APAF1, AQP1, ARL6, ATP1B1, BEX1, BMP6, BRIX1, C18orf32, C18orf54, C1orf53, C21orf58, CACNA1G, CAVIN2, CCL11, CCL2, CCN2, CD200, CDC50B, CEND1, CFAP69, CHN1, CLIC3, CNN1, COL8A1, CSGALNACT1, CSTA, CXCL1, CXCL6, DCHS2, DCLK2, DPT, DUSP1, EFHD1, EPHB3, EPSTI1, FAM167A, FGD4, FGF9, FGL2, FHL1, FRMPD4, GABRA5, GADD45B, GK5, GLI1, GPHRA, GPR158, GREB1L, GRHL1, GRIK2, H4C12, HAS2, HJURP, HOXB5, HOXC8, HRCT1, HROB, HTRA3, IGF1, IGF2, IGFBP2, IGSF3, INAFM2, INMT, ISG20, ITGA8, JADE1, KCNJ8, KIF26B, KLF5, KRT18, KRT7, KRT81, LEP, LIMCH1, LIPM, LRRC51, LRRN2, LTB4R2, LYL1, MAMDC2, MAP10, MAP2, MARCHF4, MFAP3L, MINDY2, MKX, MORN2, MYCBP, MYOCD, NDNF, NEXN, NOG, NPY1R, NR4A1, NRCAM, OLAH, PILRA, PILRB, PLXNA4, PPP1R36, PRKCH, PRR15, PRSS53, PTGS1, RGCC, RIMS1, RNF150, RNF217, RTN1, SCRG1, SEPTIN11, SERP2, SERPINE1, SERPINE2, SGCD, SHROOM3, SLC4A8, SLC7A11, SLC8A1, SLC9B1, SPDL1, SPRY1, STAG3, SYNM, SYNPO2, SYT15, TENM2, TGDS, TINAGL1, TIPARP, TLL1, TNC, TNFRSF11B, TNFRSF19, TPD52L1, TRIL, TSPAN2, TUBD1, UCP2, WNT5A, ZNF266, ZNF460, ZNF682, ZNF789, ZSWIM4

Column: pone.0163318.s001.xlsx-Day_2_BPA_DEGs_Complete_List-Unnamed_7
Genes (154): AARD, ACTA2, ACVR2A, AMIGO2, AMZ1, ANGPT1, ANGPTL4, AOC3, APAF1, AQP1, ARL6, ATP1B1, BEX1, BMP6, BRIX1, C18orf32, C18orf54, C1orf53, C21orf58, CACNA1G, CAVIN2, CCL11, CCL2, CCN2, CD200, CDC50B, CEND1, CFAP69, CHN1, CLIC3, CNN1, COL8A1, CSGALNACT1, CSTA, CXCL1, CXCL6, DCHS2, DCLK2, DPT, DUSP1, EFHD1, EPHB3, EPSTI1, FAM167A, FGD4, FGF9, FGL2, FHL1, FRMPD4, GABRA5, GADD45B, GK5, GLI1, GPHRA, GPR158, GREB1L, GRHL1, GRIK2, H4C12, HAS2, HJURP, HOXB5, HOXC8, HRCT1, HROB, HTRA3, IGF1, IGF2, IGFBP2, IGSF3, INAFM2, INMT, ISG20, ITGA8, JADE1, KCNJ8, KIF26B, KLF5, KRT18, KRT7, KRT81, LEP, LIMCH1, LIPM, LRRN2, LRTOMT, LTB4R2, LYL1, MAMDC2, MAP10, MAP2, MARCHF4, MFAP3L, MINDY2, MKX, MORN2, MYCBP, MYOCD, NDNF, NEXN, NOG, NPY1R, NR4A1, NRCAM, OLAH, PILRA, PILRB, PLXNA4, PPP1R36, PRKCH, PRR15, PRSS53, PTGS1, RGCC, RIMS1, RNF150, RNF217, RTN1, SCRG1, SEPTIN11, SERP2, SERPINE1, SERPINE2, SGCD, SHROOM3, SLC4A8, SLC7A11, SLC8A1, SLC9B1, SPDL1, SPRY1, STAG3, SYNM, SYNPO2, SYT15, TENM2, TGDS, TINAGL1, TIPARP, TLL1, TNC, TNFRSF11B, TNFRSF19, TPD52L1, TRIL, TSPAN2, TUBD1, UCP2, WNT5A, ZNF266, ZNF460, ZNF682, ZNF789, ZSWIM4
